Paper: PMC9428685
Gene lists read by software from the paper's tables and supplementary files (Rummagene). Names were converted to human gene symbols, whatever the organism studied; row order is not kept.

Column: 3839480.f1.docx-0-Name
Caption: Supplementary Table S1: the 564 robust DEGs  Click here for additional data file
Genes (564): A1CF ABAT ABCA5 ABCC8 ACADL ACSL5 ACSM3 ADAM28 ADAM9 ADAMTS12 ADAMTS2 ADHFE1 AEBP1 AGR2 AHNAK2 AKAP7 ALB ALKAL2 ALOX5AP AMHR2 AMY2B ANLN ANO1 ANPEP ANTXR1 ANTXR2 ANXA1 ANXA10 AOX1 AQP12A AQP12B AQP8 ARHGDIG ARSL ASPN ATP4A AZGP1 BACE1 BCAS1 BCAT1 BEGAIN BEX1 BEX5 BGN BHLHA15 BICDL2 BIK BIRC3 BNIP3 BRSK2 BTG2 C19orf33 C1QC C1S C2CD4B C5 C5orf46 C6 CA4 CAMK2N2 CAP1 CAPG CBS CCDC110 CCKBR CCL18 CCL20 CCNB1 CD109 CDA CDC20 CDH11 CDH3 CEACAM1 CEACAM5 CEACAM6 CEL CELA2B CELA3A CELA3B CENPK CEP55 CFTR CHAC1 CHAD CHGA CHRM3 CKS2 CLDN18 CLDN3 CLEC5A CLIC3 CLPS COCH COL10A1 COL11A1 COL12A1 COL17A1 COL1A1 COL1A2 COL3A1 COL4A1 COL4A2 COL5A1 COL5A2 COL6A3 COL8A1 COMP CORO2A COXFA4L3 CP CPA1 CPA2 CPA4 CPB1 CRABP2 CRIP1 CST1 CST2 CSTA CTH CTHRC1 CTNND2 CTRB2 CTRC CTRL CTSB CTSE CTSK CTSS CUZD1 CXCL10 CXCL5 CXCR4 CYP1B1 CYP2S1 DACT1 DCDC2 DDC DHRS9 DKK1 DLGAP5 DMBT1 DNASE1 DPEP1 DPP10 DPYSL3 DUOX2 ECHDC3 ECT2 EDIL3 EDNRA EFNA5 EFNB2 EGF EGLN3 ELAPOR1 ELK3 EMILIN1 ENO2 ENTPD1 EPB41L4B EPHX1 EPHX2 EPO EPS8L3 EPSTI1 EPYC ERO1B ERP27 F11 F5 FAM107A FAM3B FAP FBN1 FBXO32 FCER1G FGD6 FGL1 FHL2 FLRT2 FN1 FNDC1 FOXQ1 FRMD6 FSTL1 FXYD2 FXYD3 FXYD5 GABRP GAMT GATA4 GATM GBP2 GBP3 GCAT GCNT3 GGT6 GIPC2 GJA1 GJB2 GLI2 GLS2 GLT8D2 GMNN GNA15 GNMT GP2 GPC6 GPHA2 GPNMB GPR137B GPR87 GPRC5A GPT2 GPX2 GPX8 GRB10 GRB14 GREM1 GRPR GSTA1 GSTA2 GUCA1C HEPH HK2 HLA-DQA1 HLA-DRA HMCN1 HOMER2 HOXB2 HOXB3 HOXB7 HPN HS3ST1 HSD17B6 HTR2B IAPP ID1 IFI16 IFI27 IFI44 IFI44L IFITM1 IGF2BP3 IGFBP2 IGFBP3 IGFBP5 IGFL2 IGFN1 IL1RAP IL22RA1 IL2RG IMPA2 INHBA INPP4B ISG15 ISLR ITGA11 ITGA2 ITGA3 ITGB6 ITGBL1 JUP KCNJ16 KCNJ5 KCNK1 KCNK3 KIF1A KIRREL2 KLB KLF15 KLF5 KLK1 KLK7 KRT16 KRT17 KRT19 KRT23 KRT6A KRT7 KSR1 KYNU LAMB3 LAMC2 LAMP5 LAPTM5 LCN2 LEF1 LEMD1 LGALS1 LGALS2 LGALS3BP LGALS4 LIF LMF2 LMO3 LOX LOXL1 LRIG1 LRRN1 LTBP1 LUM LXN LY6E LY75 LYZ MAL2 MALL MAP4K4 MAP6D1 MAT1A MATN3 MBOAT2 MCOLN3 MFAP2 MFAP5 MGLL MIA MICB MKI67 MKNK1 MLPH MMP1 MMP10 MMP11 MMP12 MMP2 MMP7 MMP9 MNDA MOXD1 MSLN MST1R MT1F MT1G MT1H MT1M MTMR11 MUC13 MUC16 MUC17 MUCL3 MX2 MXRA5 MYOF NBL1 NCAPG NCF2 NDC80 NMU NOX4 NPHS1 NPR3 NPY1R NQO1 NR5A2 NRCAM NRG4 NRTN NT5E NTRK2 NUCB2 OAS1 OAS2 OLFML2B OLR1 ONECUT1 OSBPL3 OSMR P2RX1 PAIP2B PAK3 PALLD PBLD PCDH7 PDGFRB PDIA2 PDK4 PDZK1 PEBP4 PHGDH PHYHIPL PI3 PITX1 PKHD1 PLA2G1B PLA2G7 PLA2R1 PLAAT4 PLAC8 PLAT PLAU PLAUR PLEK2 PLEKHG1 PLEKHH1 PLPP4 PLS1 PLXDC2 PM20D1 PMEPA1 PNLIP PNLIPRP1 PNLIPRP2 PNMA1 POSTN PROX1 PRRG1 PRRX1 PRSS1 PRSS2 PRSS3 PSAT1 PSCA PTF1A PTGER4 PTGIS PTGS2 RAB23 RAB26 RAB31 RADIL RAI14 RARRES1 RASL10B RBP1 RBPJL REG1A REG1B REG3A REG3G RGN RNASE6 RNF186 RORC RPL3L RSAD2 S100A16 S100A2 S100A4 S100A6 S100P SACK1D SAMD9 SARDH SCEL SCGN SCTR SDR16C5 SEC11C SEL1L SEMA3C SERPINA5 SERPINB2 SERPINB3 SERPINB5 SERPINH1 SERPINI1 SERPINI2 SFN SFRP2 SFRP4 SFRP5 SFTA2 SGIP1 SGPP2 SHISA2 SLC16A10 SLC16A4 SLC17A4 SLC24A3 SLC25A15 SLC25A34 SLC2A1 SLC30A2 SLC30A8 SLC38A3 SLC38A5 SLC39A5 SLC3A1 SLC41A1 SLC43A1 SLC44A4 SLC4A4 SLC6A14 SLC6A16 SLC6A6 SLC7A2 SLC8A2 SLPI SNAI2 SORBS2 SPACA3 SPARC SPOCK1 SPON1 SPP1 SPX SRPX2 SST ST6GALNAC1 STC2 STXBP6 STYK1 SULF1 SULF2 SYCN SYT6 SYTL2 TAFA5 TAP1 TC2N TCEA3 TCN1 TEX11 TFF1 TFF2 TGFBI TGM2 THBS2 THY1 TIMP1 TMC5 TMED6 TMEM119 TMEM125 TMEM154 TMEM200A TMEM45B TMEM52 TMEM97 TMPRSS4 TMSB10 TNFAIP6 TNFRSF11B TNFRSF21 TNFSF4 TOP2A TPST2 TPX2 TRHDE TRIM29 TRIM31 TRIM59 TRPV6 TSPAN1 TSPAN8 TTN TTYH1 TWIST1 UBE2T UMOD VCAN VEPH1 VIPR2 VNN1 VSIG1 VTCN1 WNK2 ZBTB16 ZNF521 ZNF532
